Source: Rummagene, which extracts columns of genes from supplementary tables. Genes are given as human symbols even where the study used another organism, and not in the table's order.

Genes (13): AK2, C6, CD3G, FANCA, FANCL, HLA-B, HLA-DRB1, KMT2D, SLX4, SPINK5, TCF3, TLR4, XRCC2
Column: viruses-17-01198.nxml-Table_2-Gene; viruses-17-01198.nxml-Table_3-Gene

Paper: PMC12474163
